Source: Rummagene, which extracts columns of genes from supplementary tables. Genes are given as human symbols even where the study used another organism, and not in the table's order.

Genes (15): SOS1, NRAS, RAF1, LZTR1, MRAS, AKTIP, PSEN1, RRAS2, SOS2, PTPN11, BRAF, RIT1, KRAS, MAPK1, PSEN2
Column: 40168_2022_1327_MOESM4_ESM.txt--Infant_ID; 40168_2022_1327_MOESM3_ESM.txt--Infant_ID
Caption: and identified MGEs carrying these ARGs in the infant gut microbiome (Figs. 5, 6, S19–S2**4**)  Additional file 4. Predicted bacterial host of ARGs – For a subset of ARGs, the bacterial host was predicted through various analysis approaches

Paper: PMC9414150
